Paper: PMC12138336
Gene lists read by software from the paper's tables and supplementary files (Rummagene). Names were converted to human gene symbols, whatever the organism studied; row order is not kept.

Column: RA-015-D5RA02996A-s001.pdf-10-Atom_2
Genes (5): C12orf57, C5AR1, C6, C7, C9

Column: RA-015-D5RA02996A-s001.pdf-21-C1
Genes (6): C3, C4A, C5AR1, C6, C7, C9

Column: RA-015-D5RA02996A-s001.pdf-21-C10A; RA-015-D5RA02996A-s001.pdf-22-Atom; RA-015-D5RA02996A-s001.pdf-22-Atom_1
Genes (7): C12orf57, C3, C4A, C5AR1, C6, C7, C9

Column: RA-015-D5RA02996A-s001.pdf-21-C12
Genes (5): BBS9, NUCLEOLIN, RPS13, RPS17, TBL1XR1
